Paper: PMC10960456
Source: Rummagene, which extracts columns of genes from supplementary tables. Genes are given as human symbols even where the study used another organism, and not in the table's order.

Column: 13287_2024_Article_3689.nxml-Table_2-Gene
Genes (10): CDKN1C, NEDD4L, NOX4, PLK2, PORCN, SLC25A23, SOX4, SYNDIG1, TMEM132A, ZFPM2
